Paper: PMC10772254 (part 1 of 2)
Source: Rummagene, which extracts columns of genes from supplementary tables. Genes are given as human symbols even where the study used another organism, and not in the table's order.

Column: main.nxml--Abbreviation
Caption: acquired from the RCSB Protein Data Bank (https://www.rcsb.org/), whose detailed information was displayed in **Table 1**  Detailed information on the crystal structures of the targetsAKT1EGFRFGF2IL1BIL2MMP9PTPN11STAT3TLR4TNFTP53
Genes (11): AKT1, EGFR, FGF2, IL1B, IL2, MMP9, PTPN11, STAT3, TLR4, TNF, TP53

Column: mmc1.docx-0-Targets
Caption: Multimedia component 1
Genes (130): ABCB1, ABCC1, ABCG2, ADAM10, ADAM17, AKT2, AKT3, ALK, APEX1, ASF1A, ATP1A1, BACE1, BCHE, BCL2, BCL2L1, BMP1, CAPN1, CAPN2, CBR1, CCNC, CDK8, CFD, CHRM4, CHRNA4, CHRNA7, CHRNB2, CLK1, CMA1, CPA3, CSF1R, CSNK1D, CSNK1G2, CTRC, CXCR4, EGFR, EGLN3, ENPP2, EPHA1, EPHA3, EPHA4, EPHA5, EPHA7, EPHA8, EPHB1, EPHB2, EPHB3, ERN1, ESR1, F3, FASN, FCER2, FGFR2, GLI1, GLI2, GRIA2, GRIN1, GRIN2A, GRK2, HDAC10, HDAC11, HDAC3, HDAC4, HSD17B14, HTR7, IGF1R, IKBKE, INSR, ITGAL, ITGB2, ITK, JAK2, KCNA5, KCNN3, KDM2A, KDM3A, KDM4A, KDM4D, LRRK2, MAOA, MAOB, MAP2K2, MAPK10, MAPK11, MAPKAPK2, MDM4, MLNR, MMP15, MMP26, MPEG1, NAAA, NCOR2, NOTUM, NPY5R, NR4A2, ODC1, PAK4, PARP2, PDE11A, PDE1A, PDE1B, PDE2A, PDE7A, PDE8B, PDF, PDK1, PKM, PTPRC, RET, RPS6KB1, S1PR1, SCN4A, SNCA, SREBF2, STAT6, TACR3, TAOK1, TAOK3, TAS1R1, TAS1R3, TBK1, TDP2, THRA, TNNC1, TNNT2, TRHR, TRPM8, TUBB1, TYRO3, VCP, WEE1

Column: mmc1.docx-0-Targets_1
Caption: Multimedia component 1
Genes (130): ABL1, ACHE, ADCY5, ADORA2B, ADRB1, ADRB2, AKR1B10, ALDH2, ALPL, APH1A, APH1B, APP, BRAF, CA13, CA3, CA5A, CA5B, CA6, CA7, CCR1, CDK1, CDK4, CDK5R1, CHEK1, CHEK2, CXCL8, CYP19A1, CYP1B1, CYP3A4, DAGLA, DGAT1, DNM1, DRD4, DRD5, DUSP3, DYRK2, EIF4A1, EPHX2, ESRRA, ESRRB, F2R, FDFT1, FGF1, FGF2, FLT3, GCGR, GLRA1, GLRA2, GSTM2, GSTP1, HDAC1, HDAC6, HDAC8, HPGD, HPGDS, HPSE, HSD11B1, HSD17B1, HSD17B3, HSP90AA1, IGFBP3, IL2, LIMK1, LIMK2, MAP4K4, MAPK1, MAPK3, MAPK8, MAPT, MBD2, MCL1, MELK, MET, MKNK1, MMP1, MMP12, MMP13, MMP2, MMP7, MMP8, NCSTN, NOX4, NQO2, NR1I2, NR1I3, NTSR1, P2RX3, PAM, PDE4C, PDGFRB, PDPK1, PGD, PIK3CA, PIK3CB, PIK3CG, PIK3R1, PIM1, PIM2, PIM3, PLAU, PLK1, POLA1, PPM1A, PRKCA, PSEN1, PSEN2, PSENEN, PTAFR, PTGS1, RAF1, ROCK1, ROCK2, RPS6KA2, RPS6KA3, S1PR3, SLC22A6, SLC28A3, SLC29A1, SRC, SRD5A2, STK17B, TACR2, TAS2R31, TBXAS1, TOP2A, TRPV4, TYMS, UQCRB, VDR, YWHAG

Column: mmc1.docx-0-Targets_2
Caption: Multimedia component 1
Genes (131): ACVRL1, ADA, ADAMTS5, ADORA1, ADORA2A, ADRA1A, ADRA1D, ADRA2A, ADRA2B, ADRA2C, AKR1B1, AKR1C3, ATP6AP1, AURKA, BACE2, BAZ2A, BAZ2B, CA2, CALM1, CCND1, CCNE1, CDA, CDC7, CDK3, CES1, CSNK2A2, CTSB, CTSD, CTSE, CYP24A1, CYP27A1, CYP2C19, CYP2C9, CYP2D6, DBF4, DRD1, DRD2, DRD3, DYRK1A, DYRK1B, EDNRA, EPHA2, EPHB4, F13A1, FGFR1, FOLR1, GART, GBA2, GPR55, GRB2, GRIA1, GRM2, GRM5, GSK3B, HDAC5, HDAC7, HDAC9, HMGCR, HNF4A, HSD17B2, HSP90AB1, HTR1B, HTR2A, HTR2B, HTR2C, HTR6, IL1B, JAK1, JAK3, JUN, KCNN1, KDR, KIT, KLK1, KLK2, LCK, LGALS3, LGALS4, LGALS8, LGALS9, MDM2, MGMT, MME, MMP3, MMP9, MTOR, NPBWR1, NR1H2, NR1H3, OPRD1, OPRK1, PDE1C, PDE3A, PDE3B, PDE9A, PDGFRA, PGA5, PGF, PGGT1B, PLA2G10, PLA2G2A, PLA2G5, PLAT, PNP, PRKCB, PSMB5, PTGER1, PTGER3, PTK2B, PTP4A3, RBP4, REN, RNPEP, RPS6KA5, RXRA, SERPINE1, SIRT2, SIRT3, SLC37A4, SLC5A2, SLC5A7, STAT3, SYK, TGM2, TRPA1, TYK2, TYR, UGCG, UGT2B7, VEGFA, ZAP70

Column: mmc1.docx-0-Targets_3
Caption: Multimedia component 1
Genes (131): ACE2, ADAMTS4, ADK, ADORA3, AKR1C1, AKR1C2, ALOX12, ALOX15, AMPD1, AMY2A, ATP12A, AURKB, AVPR1A, BCL2A1, BCL2L2, BMP4, BRD9, BTK, CA1, CA12, CA14, CA4, CA9, CASP3, CCKBR, CCNA1, CCNA2, CD81, CDC25C, CDK2, CPB2, CTRB1, CTSH, CXCR3, CYP2A6, CYSLTR1, DHODH, DPP4, ECE1, EHMT1, EHMT2, EIF4H, EPAS1, ERCC5, F10, F2, F2RL1, FEN1, FOLH1, FUCA1, GAPDH, GBA1, GCKR, GGH, GRM4, GSK3A, GSTM1, HCAR2, HK1, HK2, HRAS, HSPA5, HSPA8, IARS1, ICAM1, IMPDH1, IMPDH2, INCENP, KCNK3, KCNN2, KDM4B, KDM5B, KDM5C, LARS1, LGALS7, LIPE, MAN1B1, MAN2A1, MAP2K1, MAP3K11, MAP3K9, MAPK9, MGAM, MIF, MTAP, MTNR1A, MTNR1B, NGFR, NMUR2, NTRK1, NUDT1, OGA, PABPC1, PDCD4, PFKFB3, PIK3CD, POLB, PON1, PPP2CA, PRCP, PTGFR, PTPN1, PTPRF, PTPRS, PYGL, PYGM, QPCT, RORC, SELE, SI, SLC10A2, SLC28A2, SLC5A1, SLC5A4, SRD5A1, STS, TAAR1, TDP1, TK1, TLR9, TNF, TNKS, TNKS2, TREH, TTK, TYMP, UTS2R, VARS1, VCAM1, XDH, YARS1

Column: mmc1.docx-0-Targets_4
Caption: Multimedia component 1
Genes (130): ACP1, ADCY1, ADH1A, AKT1, ALOX5, AMPD3, AMY1A, AR, BRD2, BRD3, BRD4, CACNA1C, CASP7, CASP8, CCNB1, CCNB2, CCNB3, CDC25A, CDC25B, CDK5, CECR2, CEL, CES2, CHRM1, CPA1, CREBBP, CRHR1, CTNNB1, CTSA, CTSK, CTSL, CYP11B1, CYP11B2, CYP1A1, CYP1A2, CYP51A1, DHFR, EGLN1, EPHX1, FAAH, FABP1, FBP1, FFAR1, FKBP5, FLT1, FLT4, FNTA, FNTB, FTO, FYN, G6PD, GABRB2, GCK, GRK5, GRK6, HSD11B2, HTR1A, IDO1, IKBKB, ILK, INSRR, IRAK4, ITGA4, ITGAV, ITGB1, ITGB3, ITGB7, KCNA3, KCNK2, KCNMA1, KDM4C, KIF11, KMO, LTB4R, MAN2B1, MAP2K7, MAPK14, METAP1, MKNK2, MMP14, MPI, MPO, MYLK, NFE2L2, NOS2, NOX1, NQO1, NR3C2, PARP1, PDE10A, PDE4D, PDE5A, PLA2G1B, PLEC, PLK4, PPARA, PPARD, PPARG, PPP5C, PREP, PRKCE, PRKD1, PRKDC, PRSS1, PTGDR, PTGES, PTGS2, PTPN2, PTPN6, PTPRG, RELA, SAE1, SCD, SELL, SELP, SERPINA6, SHBG, SLC13A5, SLC16A1, SLC6A1, TERT, TKT, TLR4, TP53, TTL, TTR, TUBB3, UBA2, UPP1, XPO1

Column: mmc1.docx-0-Targets_5
Caption: Multimedia component 1
Genes (131): ACVR1, ACVR1B, AGTR1, AHR, ALDH3A1, ALOX5AP, ALPG, AMPD2, ANPEP, ARG1, BDKRB2, BMPR1A, BMPR1B, C5AR1, CACNA1B, CCND2, CCND3, CCNE2, CCNH, CD38, CDK6, CDK7, CENPE, CETP, CFTR, CHRM2, CHRM3, CHRNA3, CHRNB4, CLK2, CLK3, CLK4, CNR1, CNR2, COMT, CSNK2A1, CTSC, CTSF, CTSS, CTSV, CYP17A1, DAO, ELANE, EP300, ERBB2, ESR2, EZR, FABP3, FABP4, FABP5, FCGR1A, G6PC1, GABRA1, GABRA2, GABRA3, GABRA5, GABRB3, GABRG2, GLO1, GLUL, GPBAR1, GPR139, GRIK1, GRIK2, GRM1, HCK, HCRTR1, HCRTR2, HDAC2, HIF1A, HTR3A, HTT, IL6, KCNE1, KCNH2, KCNN4, KCNQ1, KDM4E, LGMN, LNPEP, LTA4H, MC4R, MGLL, MMP16, MMP25, NCOR1, NPC1L1, NR1D1, NR1H4, NR3C1, NR4A1, P2RX7, PCNA, PDE4A, PDE4B, PGK1, PGR, PI4KB, PIN1, PLA2G7, PLAA, PPIA, PPP1CA, PRF1, PRKAB1, PRKCH, PTGDR2, PTGER2, PTGER4, PTGIR, PTPN11, RAPGEF4, RGS4, RIPK2, RORA, SCN10A, SCN9A, SIGMAR1, SLC22A12, SLC6A2, SLC6A3, SLC6A4, SSTR2, SSTR4, TACR1, TGFBR1, TGFBR2, THRB, TOP1, TRPV1, TSPO

Column: mmc1.docx-1-Targets
Caption: Multimedia component 1
Genes (295): ABCB1, ABCB7, ABCC2, ABCG2, ACADS, ACHE, ACOT7, ACP1, ACTA1, ADA2, ADGRV1, ADORA1, ADORA2A, ADSL, AGA, AIM2, ALMS1, ANKH, ANKRD11, ANO5, ANXA5, AP4S1, APOA1, APOH, APOL1, ARHGAP11A, ARHGDIA, ARHGEF9, ASPA, ATP7A, AVP, BANK1, BCL2L1, BID, BOLA3, BPTF, BRAT1, C1QC, C3, CACNA1C, CACNA1D, CASP10, CASP9, CAV3, CCL3, CCNL2, CCR7, CD209, CD38, CDC25C, CDKN1B, CELF2, CEP152, CHRNA2, CHRNB2, CIITA, CIZ1, CLPB, CLU, CNNM2, CNTN2, CNTNAP2, COL4A5, CPA6, CREM, CTSB, CYCS, CYP11A1, CYP19A1, CYP1A2, CYP2U1, DAG1, DCN, DEAF1, DENND5A, DHDDS, DHPS, DHX16, DHX30, DHX37, DIAPH1, DLAT, DLG4, DNAAF4, EDN3, EDNRA, EGFR, EHHADH, EIF2B1, EIF2S3, ELANE, EPSTI1, ERAS, ERBB2, ERCC2, ETFA, EXOC7, FAHD2A, FAR1, FBN1, FDFT1, FGB, FGD1, FGFR2, G6PC3, GABRA1, GABRA2, GABRA6, GABRD, GATA3, GJA1, GLA, GLS, GLUL, GNRH1, GPAA1, GPR37, GPR37L1, GPT, GRIA2, GRIN1, GRM7, GSN, GZMB, HAMP, HCN1, HIBCH, HIKESHI, HLA-B, HLA-C, HLA-DQA1, HS6ST2, HSPA4, IAPP, IBA57, IDO1, IER3IP1, IFIH1, IFNAR1, IFT81, IGF1, IL18, IL1R1, IL23A, IL4, IL5, IL7, IRF1, IRF2BPL, JAGN1, JAK1, KANSL1, KCNAB1, KCNH5, KCNMA1, KCNQ2, KCNT2, KIF1B, LACTB, LDLRAP1, LGI1, LPIN2, LSM2, LUC7L2, LYN, M6PR, MAP1B, MAPK1, MASP2, MCM5, MED17, MEFV, MICA, MICB, MMAB, MOCS2, MRC1, MT-ND6, MYC, NAT2, NAV1, NBEA, NF1, NOS3, NPY, NRROS, NRXN2, NUP62, NUS1, OLIG1, OSGEP, OXCT1, PACS2, PANX1, PARP8, PCDH19, PCDH7, PDE2A, PEPD, PGR, PHF21A, PIGM, PIGT, PLA2G2A, PLAAT5, PLCG1, PLK2, PNKP, POMT1, PPP1R15B, PPP3CA, PROCR, PRODH, PRRT2, PTPN23, PTPRB, PTX3, PVALB, QARS1, RAB7A, RANBP2, RARS2, RETN, RNASEH2A, RNASEH2B, RORB, RPL10, RPSA, RS1, SAA1, SAG, SCN1A, SCN2A, SCN8A, SCO2, SETD5, SEZ6, SGCB, SIGLEC1, SKOR2, SLAMF7, SLC12A5, SLC22A5, SLC25A15, SLC25A25, SLC26A1, SLC4A10, SLC4A4, SLC5A9, SMPD1, SOCS1, SON, SORT1, SPAST, SST, STX11, STX1A, STX1B, SV2B, SYN3, TBK1, TEKT3, TIMM50, TLR5, TM6SF2, TMEM186, TMEM70, TNF, TNFRSF13C, TNFRSF1A, TNFSF15, TNNI3, TNRC6B, TP53BP2, TRAM2, TRAPPC10, TRIT1, TRMT1, TRNT1, TRPM3, TRPV2, TTC21B, TUBGCP5, UNC13D, VASP, VDR, VWF, WARS2, WASF1, WDR1, WDR37, WDR45B, WDR73, WNT3A, YARS2

Column: mmc1.docx-1-Targets_1
Caption: Multimedia component 1
Genes (291): ABCB7, ABCC2, ABCG2, ACADS, ACHE, ACOT7, ACP1, ACTA1, ADGRV1, ADORA1, ADORA2A, ADSL, AGA, AIM2, ANO5, ANXA5, AP4S1, APOA1, APOH, APOL1, ARHGAP11A, ARHGDIA, ARHGEF9, ASPA, ATP6V0C, AVP, BANK1, BCL2L1, BPTF, BRAT1, C1QC, C3, CACNA1C, CACNA1D, CACNA1G, CACNB4, CASP10, CASP9, CAV3, CCL3, CCNL2, CCR7, CD209, CD38, CDC25C, CDKN1B, CELF2, CHRNA2, CHRNB2, CIITA, CIZ1, CLDN16, CLU, CNNM2, CNTNAP2, COL4A5, CPOX, CREM, CSF3R, CSNK1G2, CXCR2, CYCS, CYP11A1, CYP19A1, CYP1A2, CYP2U1, CYP3A4, DAG1, DCN, DEAF1, DENND5A, DHDDS, DHPS, DHX16, DHX30, DHX37, DIAPH1, DLAT, DLG4, DNAAF4, DPYS, EDN3, EDNRA, EGFR, EHHADH, EIF2B1, EIF2S3, ELANE, EPSTI1, ERAS, ERBB2, ERCC2, ETFA, EXOC7, FAHD2A, FAR1, FASLG, FBN1, FDFT1, FGB, FGD1, FGFR2, G6PC3, GABRA2, GABRD, GAMT, GATA3, GJA1, GLA, GLUL, GNRH1, GPAA1, GPR37, GPR37L1, GPT, GRIA2, GRIN1, GRM7, GSN, GYS1, GZMB, H2AC18, HAMP, HAX1, HCN1, HCN2, HIKESHI, HLA-B, HLA-C, HLA-DQA1, HS6ST2, HSPA4, IAPP, IDO1, IER3IP1, IFIH1, IFNAR1, IFT81, IGF1, IL18, IL1R1, IL23A, IL4, IL5, IL7, IRF1, IRF2BPL, JAGN1, JAK1, KCNAB1, KCNH5, KCNMA1, KCNQ2, KCNT2, LACTB, LDLRAP1, LEP, LGI1, LPIN2, LSM2, LUC7L2, LYN, M6PR, MAP1B, MAPK1, MASP2, MCM5, MED17, MEFV, MFSD2A, MGMT, MICA, MICB, MMAB, MOCS2, MRC1, MT-CYB, MT-ND6, MYC, NAT2, NAXD, NBEA, NF1, NPY, NRROS, NRXN2, NUP62, OLIG1, OSGEP, OXCT1, PACS2, PANX1, PARP8, PCDH7, PDE2A, PEPD, PGR, PHF21A, PIGM, PIGT, PLA2G2A, PLAAT5, PLCG1, PNKP, POMC, POMT1, PPP3CA, PROCR, PRRT2, PTPN23, PTX3, PVALB, QARS1, RAB7A, RANBP2, RARS2, RETN, RNASEH2A, RNASEH2B, RORB, RPL10, RPSA, RS1, SAA1, SAG, SCN1A, SCN2A, SCN8A, SCO2, SDHA, SETD5, SEZ6, SGCB, SIGLEC1, SKOR2, SLAMF7, SLC12A5, SLC22A5, SLC25A15, SLC25A25, SLC26A1, SLC4A10, SLC4A4, SLC5A9, SLC8A1, SOCS1, SON, SORT1, SPAST, SST, STX11, STX1A, STX1B, SV2B, SYN3, TBK1, TBR1, TEKT3, THBD, TIMM50, TIMP1, TLR4, TLR5, TM6SF2, TMEM186, TMEM70, TNF, TNFRSF13C, TNFRSF1A, TNFSF15, TNNI3, TP53BP2, TRAM2, TRAPPC10, TRIT1, TRPV2, TSPEAR, TTC21B, TUBGCP5, UNC13D, VASP, VDR, VIM, VSNL1, WARS2, WASF1, WDR1, WDR37, WDR45B, WDR73, WNT3A

Column: mmc1.docx-1-Targets_2
Caption: Multimedia component 1
Genes (288): AASDH, ABCB7, ABCC2, ABCC8, ACAD9, ACE, ACOT7, ACP1, ACTA1, ACY1, ADAMTSL4, ADGRV1, ADORA2A, ADSL, AIM2, AKT1, ANO5, ANXA5, APOA1, APOH, ARHGAP11A, ARHGDIA, ARHGEF6, ARHGEF9, ASXL3, ATF6B, ATP1A1, ATP6V0C, B2M, BRAT1, BRCA2, C11orf65, CACNA1B, CACNA1G, CACNB4, CACNG3, CASP1, CASP10, CCDC148, CCL17, CCNL2, CCR7, CD209, CDC25C, CDK20, CDKN1B, CHAT, CHD5, CHRFAM7A, CHRNA2, CHRNB2, CIITA, CLCN3, CLDN16, CLU, CNNM2, CNTNAP2, COL4A5, CPOX, CREM, CSF3, CSF3R, CSNK1G2, CUL3, CXCL8, CXCR2, CYCS, CYFIP1, CYP19A1, CYP3A4, DEAF1, DENND5A, DHX30, DIAPH1, DIAPH3, DLAT, DLL1, DNAAF4, DPH3, DPM3, DPYS, EDNRA, EEF1B2, EMC10, EPG5, EPSTI1, ERBB2, ERCC2, ETFDH, ETS1, F2, F5, FAHD2A, FAN1, FAR1, FASLG, FBN1, FDFT1, FDXR, FGB, FGD1, FGF2, FMR1, FOXG1, FOXP2, GABRA2, GABRD, GABRG2, GAMT, GHR, GNRH1, GPR37, GPR37L1, GRIK1, GRIN1, GRM4, GRM7, GSTP1, GYS1, GZMB, H2AC18, HACE1, HAMP, HAX1, HBA1, HCN1, HCN2, HFM1, HLA-C, HLA-DQA1, HP, HS6ST2, HSPBAP1, IAPP, IDH2, IDO1, IFI44L, IFT81, IL23A, IL4, IL5, IL7, IMMP1L, INF2, IRF1, IRF2BPL, JAGN1, JAK1, KCNAB1, KCNC3, KCNH2, KCNH5, KCNMA1, KCNQ2, KCNT2, LACTB, LALBA, LDLRAP1, LEP, LGI1, LPIN2, LUC7L2, LY6G6C, M6PR, MASP2, MCCC1, MCCD1, MCM5, MFSD2A, MGMT, MICAL1, MICB, MPP4, MRC1, MT-CYB, MT-ND1, MTMR10, MTO1, MYC, NAT2, NAXD, NBEA, NCAPH2, NFKBIL1, NPPB, NPY, NRROS, NRXN1, NRXN2, OTUD6B, OXCT1, PACS1, PACS2, PANX1, PARG, PARP8, PAX6, PDE2A, PEPD, PGR, PIGA, PIGT, PIGU, PIK3C2A, PLAT, PLCG1, PNKP, POMC, POMT1, PPP2R5D, PPP3CA, PROC, PROCR, PRRT2, PSAP, PTX3, PXK, QARS1, RAB7A, RAPGEF2, RARS2, RETN, RINT1, RPL36A-HNRNPH2, RPSA, RS1, SAA1, SAG, SCN1A, SCN2A, SCN4B, SCN9A, SDC1, SDHA, SERPINA3, SERPING1, SEZ6, SGCB, SIGLEC1, SLAMF7, SLC12A5, SLC1A2, SLC25A1, SLC25A12, SLC26A1, SLC35C1, SLC46A1, SLC4A4, SLC8A1, SNIP1, SNX14, SOCS1, SPIN4, SPTBN1, STX1A, STXBP2, SYN3, TBK1, TBR1, TFRC, THBD, TIMP1, TLR4, TM6SF2, TNFRSF11A, TNFRSF13C, TNFRSF1A, TNFSF15, TNIP1, TNRC6A, TNXB, TP53, TP53BP2, TRAPPC6B, TRIT1, TRMT44, TRPV2, TSPEAR, TYMS, UBE2L3, VARS1, VIM, VPS50, VSNL1, WASF1, WDR45B, WNT3A, ZSWIM1

Column: mmc1.docx-1-Targets_3
Caption: Multimedia component 1
Genes (283): AASDH, ABCA2, ABCC8, ACAD9, ACADVL, ACE, ACY1, ADAMTS13, ADAMTSL4, ADK, ADNP, ADRA2B, AFP, AKT1, ALDH18A1, AMPD2, ANGPT2, AP3M2, ARHGEF6, ARHGEF9, ARID1A, ASS1, ASXL3, ATF6B, ATN1, ATP1A1, ATP2B1, ATP6V0A2, ATP6V0C, B2M, BLOC1S1, BLOC1S3, BRCA2, C11orf65, C1QB, C5, CACNA1B, CACNA2D2, CACNG3, CASP1, CCDC148, CCL17, CCNF, CD163, CD209, CDH17, CDK13, CDK20, CELSR3, CHAT, CHD5, CHRFAM7A, CHRNA2, CILK1, CLCN3, CLN5, CMIP, CNNM2, CRH, CSF3, CUL3, CXCL8, CXCR2, CYFIP1, CYFIP2, DDX39B, DEAF1, DGCR2, DHTKD1, DHX30, DIAPH1, DIAPH3, DLL1, DNMT3A, DPH3, DPM3, DPYD, EEF1B2, EIF2B4, EIF2B5, ELP2, EMC10, ENO1, EPG5, ETFDH, ETS1, EXOC7, EXT2, F2, F5, FADD, FAM216A, FAN1, FAR1, FCRL3, FDXR, FGF13, FGF2, FGG, FKRP, FMR1, FOS, FOXG1, FOXP2, FUCA1, GABRA2, GABRD, GABRG2, GAMT, GAST, GC, GCG, GHR, GOSR2, GRIK1, GRIN2B, GRM4, GSTP1, HACE1, HBA1, HCFC1, HCN1, HCN2, HEPACAM, HFM1, HGF, HMOX1, HOMER1, HP, HPS5, HRH2, HSPBAP1, ICAM5, ICOSLG, IDH2, IFI44L, IFIT3, IL10, IL15, IL22, IL6, IL6R, IMMP1L, INF2, IRF8, JRK, KCNC3, KCNH2, KCNJ10, KCNMA1, KRT18, LALBA, LAMP2, LTF, LY6G6C, MCCC1, MCCD1, MDC1, MFSD2A, MICAL1, MPP4, MT-ND1, MTMR10, MTMR7, MTO1, MTOR, MVK, NAGLU, NAPG, NCAPH2, NDUFV1, NES, NEU1, NFKBIL1, NIPSNAP3B, NPPB, NRAS, NRROS, NRXN1, NUFIP2, NUS1, OAS1, OTUD6B, P2RX7, P4HTM, PACS1, PAH, PARG, PAX6, PIGA, PIGQ, PIGT, PIGU, PIK3C2A, PLAT, PLAUR, POMT2, PPP2R5D, PRKG1, PRMT7, PROC, PSAP, PSEN2, PTH, PXK, QDPR, RAF1, RAP1B, RAPGEF2, RASGRP3, RINT1, RIPK1, RPL36A-HNRNPH2, RTN4IP1, S100A12, SCN1B, SCN2A, SCN3A, SCN4B, SCN8A, SCN9A, SDC1, SERPINA3, SERPING1, SLC12A5, SLC1A2, SLC23A3, SLC25A1, SLC25A12, SLC25A13, SLC25A29, SLC25A53, SLC35C1, SLC46A1, SLC5A10, SLC6A11, SNIP1, SNRPD1, SNRPD3, SNX14, SPIN4, SPTBN1, SRGAP3, ST3GAL5, STAT4, STX4, STXBP2, SYK, TBR1, TCF15, TEKT5, TFRC, THY1, TLR2, TLR9, TNFRSF11A, TNFRSF13B, TNIP1, TNMD, TNRC6A, TNXB, TP53, TPH1, TRAPPC6B, TRMT44, TRNT1, TSEN54, TUBGCP2, TYMS, U2AF1, UBE2L3, UNC13B, VARS1, VPS18, VPS33B, VPS50, WASF1, WDR45B, WIPI2, XPNPEP2, XRCC1, ZNF93, ZSWIM1

Column: mmc1.docx-1-Targets_4
Caption: Multimedia component 1
Genes (302): ABAT, ABCA2, ABCC8, ACAD9, ACADM, ACADVL, ACE, ACY1, ADA, ADAMTS13, ADGRL2, ADNP, AFP, ALDH18A1, ANGPT2, ANXA2, AP1S1, AP2M1, AP3M2, AQP2, AQP4, ARHGEF6, ASS1, ASXL3, ATM, ATN1, ATP1A1, ATP1A2, ATP2B1, ATP6V0A2, BLOC1S1, BLOC1S3, BRCA2, BTD, C11orf65, C1QB, C1R, C5, C5AR1, CACNA1A, CACNA1H, CACNA2D2, CACNG3, CARS2, CASP1, CASR, CBS, CCNF, CD163, CD274, CD80, CDH17, CDK13, CDK20, CELSR3, CEP85L, CHD5, CHRNB1, CILK1, CLCN2, CLCN3, CLN5, CMIP, CNNM2, COL3A1, COQ2, CP, CR2, CSF3, CSN2, CUL3, CXCL11, CXCL8, CYFIP1, CYP2C9, D2HGDH, DDX39B, DEAF1, DGCR2, DHTKD1, DIAPH1, DMBX1, DNASE1L3, DNASE2, DPM3, DPYD, DYNC1H1, DYSF, EARS2, EEF1B2, EIF2B5, ELP2, EMC10, ENO1, EPG5, ERC1, ETS1, EXOC7, EXT2, F2, F5, F9, FAM216A, FAN1, FCRL3, FDXR, FGG, FKRP, FMR1, FOLR1, FOS, FOXG1, FUCA1, GABRR2, GAST, GC, GCDH, GCG, GHR, GNAI1, GRIK1, GRIN2A, GRIN2B, GRM1, GRM4, GSK3B, GSTP1, HCFC1, HCN1, HCN2, HGF, HMOX1, HOMER1, HPS5, HRH2, HSPBAP1, ICAM5, ICOSLG, IDH2, IFI44L, IFIT3, IFNA2, IL15, IL1RAP, IL1RN, IL21, IL22, IL2RA, IL6R, IL7R, IL9, INF2, IQSEC2, IRF8, ITGAL, JRK, KCNC3, KCNC4, KCNJ10, KCNMA1, KCNN2, KCNQ5, KCTD7, KDM6A, KRT18, LAMP2, LARS1, LPL, LTF, MAGOHB, MBOAT7, MCCC1, MDC1, MEFV, MEN1, MICAL1, MMP3, MPP1, MPP4, MT-ND1, MTHFS, MTMR9, MTO1, MYO5A, NAPG, NCAPH2, NDUFV1, NEU1, NIPSNAP3B, NOD2, NOS1, NPPB, NRAS, NRROS, NRXN1, NTF3, NUFIP2, NUS1, OAS1, P2RX7, P4HTM, PACS1, PAX6, PCNX2, PIGA, PIGQ, PIGT, PLAUR, PMM2, PNPLA3, POLR3A, PPP2R5D, PRKG1, PRMT7, PRRT2, PSAP, PSEN2, PSMB8, PTPN3, PXK, RAF1, RAP1B, RAPGEF2, RASGRP3, RIMS2, RINT1, RIPK1, RNASEH2C, RNPC3, RO60, RPL36A-HNRNPH2, RTN4IP1, S100A12, SCN1A, SCN1B, SCN2A, SCN3A, SCN4B, SCN8A, SHBG, SLC12A6, SLC13A5, SLC1A2, SLC23A3, SLC25A13, SLC25A29, SLC25A53, SLC46A1, SLC5A10, SLC5A11, SLC6A1, SLC6A11, SNRNP70, SNRPD1, SNRPD3, SNX14, SPIN4, SPTBN1, SRGAP3, SSB, ST3GAL5, STAT4, STX4, STXBP2, SV2A, SYK, TCF15, TEKT5, THBS1, THY1, TIA1, TLR2, TLR9, TNFRSF11A, TNFRSF13B, TNFRSF1B, TNIP1, TNK2, TNMD, TP53, TPH1, TPP2, TRAF6, TRAPPC6B, TRMU, TRNT1, TRPV3, TSEN34, TUBGCP2, U2AF1, UBE2L3, UNC13B, UNC80, VPS11, VPS18, VPS33B, WDR45B, WIPI2, XPNPEP2, XRCC1, XRCC5, ZNF93

Column: mmc1.docx-1-Targets_5
Caption: Multimedia component 1
Genes (300): ABAT, ABCA2, ABCC8, ACAD9, ACADM, ACADVL, ACE, ACE2, ACO1, ACY1, ADA, ADAMTS13, ADNP, AFP, AKAP7, ALDH18A1, ALPL, ANGPT2, ANK1, AP2M1, AP3M2, ARHGEF6, ASAH1, ASL, ASS1, ASXL3, ATG5, ATM, ATP1A1, ATP1A2, ATP2B1, ATP6V0A2, ATP6V1A, BCKDK, BLOC1S1, BLOC1S3, BRAT1, BRCA2, C11orf65, C1QB, C5, CACNA1A, CACNA1H, CACNA2D2, CACNG3, CARS2, CASP1, CASR, CBS, CCDC73, CCNF, CCR2, CD163, CDH17, CDK13, CDK20, CELSR3, CEP85L, CHD5, CHIT1, CLCN2, CLCN3, CMIP, CNNM2, COL3A1, CPLX1, CR1, CR2, CRYAA, CSF3, CSK, CUL3, CXCL8, CYFIP1, D2HGDH, DDX39B, DEAF1, DGCR2, DHTKD1, DIAPH1, DNASE1, DNASE1L3, DPM3, DPYD, DYNC1H1, DYRK4, EARS2, EEF1B2, EIF2B5, ELP2, EMB, ENO1, EPG5, EPM2AIP1, EPO, ETS1, EXOC7, EXOC8, EXT2, F2, F5, FAM216A, FAN1, FCN3, FCRL3, FDXR, FGG, FMO3, FMR1, FOLR1, FOS, FOXG1, FUCA1, G6PC1, G6PD, GABRG2, GAST, GC, GCDH, GCG, GHR, GRIA4, GRIK1, GRIN1, GRIN2A, GRIN2B, GRM4, GSTM1, GSTP1, HBA2, HCFC1, HCN1, HCN2, HGF, HLA-DQB1, HMOX1, HOMER1, HPS5, HRH2, HSPBAP1, ICAM5, ICOSLG, IDH2, IFI16, IFI44L, IFIT3, IL15, IL1B, IL1RN, IL22, IL6R, INF2, IQSEC2, IRF8, ITM2B, IVNS1ABP, KCNC3, KCNC4, KCNMA1, KCNN2, KCNQ3, KCNQ4, KCNQ5, KDM6A, KLHL17, KLRK1, KRT18, LAMP1, LAMP2, LARS1, LGI3, LTF, MBOAT7, MCCC1, MDC1, MEFV, MEN1, MICAL1, MPP4, MT-ND1, MTMR9, MTO1, MYO5A, NAALADL2, NAPG, NCAM1, NCAPH2, NDUFV1, NEU1, NFKBIA, NIPSNAP3B, NKAIN3, NPPB, NPRL3, NRAS, NRROS, NRXN1, NSD1, NUFIP2, NUS1, OAS1, OTX1, P2RX7, P4HTM, PACS1, PAX6, PDE2A, PHF21A, PIGA, PIGQ, PIGT, PIK3CG, PLAUR, POLR3A, PON1, PPP2R5D, PRKG1, PRMT7, PSAP, PSEN2, PSMB8, PTPN22, PTPN23, PUS1, PXK, RAD51, RAF1, RAP1B, RAPGEF2, RASGRP3, RINT1, RIPK1, RNASEH2C, RPL36A-HNRNPH2, RTN4IP1, S100A12, SBDS, SCN1B, SCN2A, SCN4B, SCN8A, SGCE, SH2D1A, SLC12A6, SLC13A5, SLC1A2, SLC23A3, SLC25A13, SLC25A29, SLC25A53, SLC35A3, SLC46A1, SLC5A10, SLC6A1, SLC6A11, SNRPD1, SNRPD3, SNX14, SNX27, SOST, SPIN4, SPTBN1, SRGAP3, SRP19, STAT4, STX4, STXBP2, SYK, TAFAZZIN, TCF15, TEKT5, THAP1, THY1, TLR2, TLR9, TNFRSF11A, TNFRSF13B, TNIP1, TNMD, TP53, TPH1, TRAPPC6B, TRNT1, TSEN34, TUBGCP2, U2AF1, UBE2L3, UNC13B, UNC80, VARS1, VPS11, VPS18, VPS33B, VPS45, VRK2, WDR45B, WIPI2, XPNPEP2, XRCC1, ZNF93

Column: mmc1.docx-1-Targets_6
Caption: Multimedia component 1
Genes (294): ABAT, ABCA2, ACAD9, ACADM, ACADVL, ACE, ACE2, ACO1, ADA, ADAMTS13, ADNP, AFP, AKAP7, ALDH18A1, ALDH6A1, ALPL, ANGPT2, ANK1, AP2M1, AP3M2, AP4M1, ARFGEF2, ASL, ASS1, ATG5, ATM, ATP1A1, ATP1A2, ATP2B1, ATP6V0A2, ATP6V1A, BCKDK, BLOC1S1, BLOC1S3, BRAT1, BRCA2, C11orf65, C1QB, C4B, C5, CACNA1A, CACNA1H, CACNA2D2, CARS2, CASR, CBS, CCDC73, CCL2, CCNF, CCR2, CD163, CD40LG, CDH17, CDK13, CDK20, CELF5, CELSR3, CEP85L, CHD5, CHIT1, CLCN2, CLCN3, CLN3, CMIP, CNNM2, COL3A1, CPT1A, CR1, CR2, CRYAA, CSK, CUL3, CXCL8, D2HGDH, DDX39B, DEAF1, DGCR2, DHTKD1, DIAPH1, DNASE1, DNASE1L3, DPYD, DYNC1H1, DYRK4, EARS2, EIF2B2, EIF2B5, ELP2, EMB, ENO1, EPM2AIP1, EPO, ERCC1, ETS1, EXOC7, EXOC8, EXT2, F2, F5, FAM216A, FAS, FCN3, FCRL3, FGG, FMO3, FOLR1, FOS, FUCA1, G6PC1, G6PD, GABRE, GAST, GC, GCDH, GCG, GHR, GLDC, GRIA3, GRIA4, GRIK1, GRIN2A, GRIN2B, GSTM1, GSTP1, HBA2, HCFC1, HCN1, HCN2, HGF, HLA-DQB1, HMOX1, HOMER1, HPS5, HRH2, HSPBAP1, ICAM5, ICOSLG, IFI16, IFI44L, IFIT3, IL15, IL1B, IL1RN, IL22, IL6R, INF2, IQSEC2, IRF8, ITM2B, IVNS1ABP, KCNC3, KCNC4, KCNMA1, KCNN2, KCNQ4, KCNQ5, KDM6A, KLHL17, KLRK1, KRT18, LAMP1, LAMP2, LARS1, LGI3, LTF, MBOAT7, MDC1, MEAK7, MEFV, MEN1, MICAL1, MT-ND1, MTMR9, MTO1, MYO5A, NAALADL2, NALCN, NAPG, NCAM1, NDUFV1, NEU1, NFASC, NFKBIA, NIPSNAP3B, NKAIN3, NOL11, NPRL3, NRAS, NREP, NRROS, NRXN1, NSD1, NUFIP2, NUS1, OAS1, OTX1, P2RX7, P4HTM, PDE2A, PHF21A, PIGA, PIGQ, PIGT, PIK3CG, PLAUR, POLR3A, PON1, PPP2R5D, PRKG1, PRMT7, PSAP, PSEN2, PSMB8, PTGS2, PTPN22, PTPN23, PUS1, RAD51, RAF1, RAP1B, RAPGEF2, RASGRP3, RIPK1, RNASEH2C, RPL36A-HNRNPH2, RTN4IP1, S100A12, SBDS, SCN1B, SCN2A, SCN4B, SCN8A, SELPLG, SGCE, SH2D1A, SLC12A6, SLC13A3, SLC13A5, SLC1A2, SLC23A3, SLC25A13, SLC25A22, SLC25A29, SLC25A53, SLC2A1, SLC35A3, SLC46A1, SLC5A10, SLC6A1, SLC6A11, SNRPD1, SNRPD3, SNX14, SNX27, SOST, SRGAP3, SRP19, STAT4, STX4, SYK, SYN1, SYT2, TAAR2, TAFAZZIN, TCF15, TEKT5, THAP1, THY1, TLR2, TLR9, TNFRSF11A, TNFRSF13B, TNMD, TP53, TPH1, TRNT1, TSEN34, TUBGCP2, U2AF1, UBE2L3, UNC13B, UNC80, UQCRFS1, VEGFA, VPS11, VPS18, VPS33B, VPS45, VRK2, WDR45B, WIPI2, XPNPEP2, XRCC1, ZNF93

Column: mmc1.docx-1-Targets_7
Caption: Multimedia component 1
Genes (286): AARS2, ABCA2, ACADM, ACE2, ACO1, ACYP1, ADA, ADARB1, ADGRV1, ADPRS, AFG2A, AFP, AGTR2, AHSG, AKAP7, ALDH18A1, ALDH6A1, ALG12, ALG14, ALG3, ALPL, ANGPT2, ANK1, AP2M1, AP3B2, AP4M1, APOE, ARFGEF2, ARV1, ASS1, ATG5, ATP1A2, ATP2B1, ATP6V1A, AUH, BAX, BCKDK, BLOC1S1, BRAT1, C2, C4A, C4B, C5, CACNA1A, CACNA1H, CACNA2D1, CALB1, CASR, CCDC136, CCDC73, CCL2, CCR2, CD163, CD40LG, CDH17, CDKL5, CDKN3, CDON, CELF5, CELSR3, CHIT1, CHRNA7, CLCN2, CLCN3, CLN3, CNNM2, CPA6, CPT1A, CPT1B, CR1, CRYAA, CSK, CTLA4, CUBN, CYP17A1, DGCR2, DHTKD1, DHX16, DIAPH1, DNAH7, DNAJC19, DNASE1, DYRK4, EGFL8, EMB, ENO1, EPM2AIP1, EPO, ERCC1, EXOC8, FA2H, FAS, FCN3, FCRL3, FGF10, FGF12, FGF14, FGG, FMO3, FN1, FOS, FUCA1, G6PC1, G6PD, GABRE, GAL, GARIN5A, GAST, GGT1, GLDC, GPANK1, GRIA3, GRIA4, GRIK2, GRIN1, GRIN2A, GRIN2B, GRM5, GSR, GSTM1, GTPBP3, GUSB, HBA2, HCFC1, HCN1, HCN4, HECW2, HIVEP1, HLA-DQB1, HPS5, HRH2, ICAM1, ICAM5, ICOSLG, IFI16, IFIT3, IFNGR1, IL11, IL1B, IRF8, ITM2B, IVNS1ABP, KCNC1, KCND2, KCNJ3, KCNMA1, KCNN2, KCNQ4, KCNQ5, KLHL17, KLRK1, KRT18, KRTAP5-8, LAMP1, LAMP2, LGI3, LIAS, LIPT1, LTF, LTK, LYST, MAP2, MBD5, MBOAT7, MEAK7, MEFV, MMP1, MSH5, MTMR9, MYH3, NAALADL2, NAGA, NALCN, NCAM1, NDUFS6, NDUFV1, NEU1, NFASC, NFKBIA, NIPSNAP3B, NKAIN3, NOL11, NOP9, NPRL3, NR3C1, NRAS, NREP, NSD1, NSF, NSRP1, NUS1, OAS1, OR5K1, OTX1, PAQR8, PBX2, PDE2A, PEX5L, PHF21A, PIGA, PIGF, PIK3CG, PLAUR, PNKP, PON1, PRAG1, PRKCD, PRL, PRRC2A, PRTN3, PSORS1C1, PTGS2, PTPN22, PTPN23, PUS1, PYGM, QTRT1, RAD51, RAP1B, RASGRP3, RHOBTB2, RIPK1, RPL36A-HNRNPH2, RTN4IP1, SBDS, SCN8A, SDHB, SELPLG, SEZ6L, SGCE, SH2D1A, SHPK, SLC13A3, SLC13A5, SLC25A10, SLC25A19, SLC25A20, SLC25A22, SLC25A29, SLC2A1, SLC35A3, SLC4A3, SLC5A6, SLC6A1, SLC6A3, SNRPD3, SNX27, SOST, SPTBN2, SRGAP3, SRP19, SRPX2, ST3GAL3, STAT3, SUOX, SYN1, SYT2, TAAR2, TAFAZZIN, TCF15, TECPR2, THAP1, THY1, TLR9, TNFRSF13B, TNMD, TREX1, TRPC4, TUBGCP2, U2AF1, UBA5, UNC13B, UQCRFS1, URM1, VCAM1, VCL, VEGFA, VPS18, VPS45, VRK2, WDR45B, WHR1, WIPI1, WIPI2, XPNPEP2, ZBTB21

Column: mmc1.docx-1-Targets_8
Caption: Multimedia component 1
Genes (286): AARS2, ABCB11, ACADM, ACAT1, ACYP1, ADARB1, ADGRV1, ADPRS, AFG2A, AGRN, AGTR2, AHSG, ALB, ALG12, ALG14, ALG3, AMD1, AP2M1, AP3B2, APOE, ARV1, ATP6V1B2, ATP8B1, AUH, AUTS2, B3GNT2, BAG6, BAX, BRAT1, BRCA1, BRWD3, C1S, C2, C4A, CACNA1A, CACNA1B, CACNA1D, CACNA1H, CACNA2D1, CALB1, CAMP, CASP2, CASR, CCDC136, CD36, CDC42, CDKL5, CDKN3, CDON, CEBPD, CELF4, CEMIP2, CENPB, CHRNA7, CLCN6, CLN3, CLN6, CLN8, COX5A, CPA6, CPT1B, CPT2, CTLA4, CTSG, CUBN, CUL3, CUL4B, CYP17A1, DCDC1, DECR1, DGAT2L6, DHX16, DNAH7, DNAJC19, DTNB, ECHDC2, EDNRB, EGFL8, EIF2AK2, EIF2S2, ELP3, EPM2A, EXOC7, EXOC8, FA2H, FARS2, FBXO9, FCN2, FGF10, FGF12, FGF14, FGFR3, FN1, GABRA3, GABRA5, GAL, GARIN5A, GGT1, GOLGA8J, GPANK1, GRIK2, GRIK5, GRIN1, GRIN2A, GRM5, GSR, GTPBP3, GUSB, HADHA, HCN4, HECW2, HIVEP1, HLA-DRB1, HMGCR, HSF1, HSPA8, HTRA1, ICAM1, IFNGR1, IFT140, IL11, IL1RAPL2, IL3, IMPA2, IRF2BPL, ITGAX, ITGB2, ITPKC, JAKMIP1, KCNC1, KCND2, KCND3, KCNJ3, KCNMA1, KCNQ5, KIAA0319, KITLG, KLHL28, KRTAP5-8, LCN2, LIAS, LIPT1, LIPT2, LOC102724428, LRP1, LTK, LY9, LYST, MAFK, MAP2, MAP3K15, MARCHF6, MB, MBD5, MDM2, ME2, MMP1, MMP9, MSH5, MT-ATP6, MYH3, MYOT, NAGA, NALCN, NBEAL2, NDUFS6, NLRP3, NOP9, NR3C1, NSF, NSRP1, NUS1, OR5K1, OTC, OTOF, PAQR8, PBX2, PCDH11X, PDGFRB, PECAM1, PEX5L, PGAP3, PHRF1, PIGA, PIGF, PIGH, PIGP, PIGU, PIGV, PLA2G7, PLEK, PNKP, PNPLA1, POMGNT1, PRAG1, PRKCD, PRL, PRRC2A, PRTN3, PSMB9, PSORS1C1, PTGS1, PYGM, QARS1, QTRT1, RAB7B, RASGRP1, RBFOX3, RELA, RHOBTB2, RIPK1, RSAD2, RTN4IP1, S100A9, S100B, SARS1, SCN1B, SCN4A, SCN7A, SCN8A, SDHB, SELPLG, SEMA6B, SERPINC1, SERPINI1, SEZ6L, SHC1, SHOX, SHPK, SLAMF1, SLC12A2, SLC19A2, SLC25A10, SLC25A19, SLC25A20, SLC25A22, SLC2A1, SLC45A1, SLC4A1, SLC4A3, SLC4A8, SLC5A6, SLC6A1, SLC6A3, SLC9A7, SOCS3, SPCS1, SPP1, SPTBN2, SRPX2, SRRM3, ST3GAL3, STAT3, STX2, SUOX, SYBU, SYN1, TBC1D2B, TCIRG1, TECPR2, TF, TH, TICAM1, TLR3, TNFRSF1A, TRAPPC4, TREX1, TRMT5, TRPC4, TUBGCP2, UBA5, UGCG, UNC93B1, URM1, VAMP2, VARS1, VARS2, VCAM1, VCL, VPS50, WHR1, WIPI1, XK, XRCC6, ZBTB21, ZNF358
